Gene lists read by software from the paper's tables and supplementary files (Rummagene). Names were converted to human gene symbols, whatever the organism studied; row order is not kept.

Genes (6): CYP27B1 HSD17B14 CA2 G0S2 PTGDS GAPDH
Column: v1.xml-Table_1-Genes

Paper: PMC13602868
